Gene lists read by software from the paper's tables and supplementary files (Rummagene). Names were converted to human gene symbols, whatever the organism studied; row order is not kept.

Genes (9): ATXN2, BAG3, CDKN1A, CELSR2, FTO, KLHL3, LPA, PITX2, USP3
Column: fcvm-08-646816.nxml--Nearest_gene_s
Caption: three disease susceptibility regions have achieved genome-wide significance levels (P < 5 × 10−8; **Table 1**)  Genetic loci identified by GWAS for all-cause or non-ischemic HFUSP3PITX2BAG3CELSR2PITX2/FAM241AKLHL3CDKN1ALPA9p21/CDKN2B-AS1ABO/SURF1SYNPO2L/AGAP5ATXN2FTO

Paper: PMC8076510
